Paper: PMC7933775
Source: Rummagene, which extracts columns of genes from supplementary tables. Genes are given as human symbols even where the study used another organism, and not in the table's order.

Column: ol-21-04-12574.nxml--Gene_and_drug_therapies
Caption: with the YAP/TAZ complex, resulting in the deubiquitination and activation of the complex (41) (**Table I**)  Gene and drug therapies targeting the Hippo signaling pathwayRASSF6, DLG5MARK4MAC30Neoadjuvant therapyVEGFResveratrolBRCA1CRL4DCAF1, ItchSIAH2USP9XLIFRFAT1SPCA2, ERK1EPI and NERNF187OTUB2
Genes (11): BRCA1, FAT1, IL17RB, LIFR, MARK4, OTUB2, RNF187, SIAH2, TMEM97, USP9X, VEGFA
